Source: Rummagene, which extracts columns of genes from supplementary tables. Genes are given as human symbols even where the study used another organism, and not in the table's order.

Genes (25): CASP3 CCNB1 CDH1 CTNNB1 EIF4EBP1 GSK3B H3-3A MAP2K3 MAPKAPK2 MARCKS MTOR PARP1 PDPK1 PLCG2 PRKAA2 PTK2 PTPN11 RB1 RELA RPS6 RPS6KB1 STAT1 STAT3 STAT5A TP53
Column: NIHMS70815-supplement-Supplementary_Tables.docx-0-Gene_ID
Caption: validated a panel of 35 antibodies that mostly detect phosphorylation sites on signaling proteins (**Supplementary Tables 1-3**)

Genes (14): AKT1 BRAF HRAS KRAS MAP2K1 MAP2K6 MAP2K7 MAP3K5 MAPK1 MAPK8 PDK1 PTPN11 RAF1 SRC
Column: NIHMS70815-supplement-Supplementary_Tables.docx-3-Protein; emss-70815.nxml--Overexpressed_proteins
Caption: validated a panel of 35 antibodies that mostly detect phosphorylation sites on signaling proteins (**Supplementary Tables 1-3**)

Genes (10): AKT1 HRAS MAP2K1 MAP2K6 MAP3K5 MAPK1 MAPK8 PDK1 PTPN11 SRC
Column: NIHMS70815-supplement-Supplementary_Tables.docx-5-Overexpressed_POI
Caption: validated a panel of 35 antibodies that mostly detect phosphorylation sites on signaling proteins (**Supplementary Tables 1-3**)

Genes (20): AKT1 BRAF GSK3B HRAS KRAS MAP2K1 MAP2K6 MAP2K7 MAP3K5 MAPK1 MAPK14 MAPK8 PDPK1 PIK3CA PTPN11 RAF1 RPS6 RPS6KA1 RPS6KB1 SRC
Column: emss-70815.nxml--Gene_ID
Caption: (Ser207), ASK1 to PDK1 (Ser241), ASK1 to GSK3β (Ser9), and ASK1 to AMPKα (Thr172) (**Table 2**)  Relationships with shortest singed directed path length above 3 in the SIGNOR databaseSRCSHP2ASK1GSK3βp90RSKJNK1p110αHRASPDK1p70S6K

Genes (6): HRAS MAP3K5 MAPK8 PDK1 PTPN11 SRC
Column: emss-70815.nxml--Overexpressed_POI

Paper: PMC5617104
